Paper: PMC4771175 (part 12 of 21)
Source: Rummagene, which extracts columns of genes from supplementary tables. Genes are given as human symbols even where the study used another organism, and not in the table's order.

Column: pcbi.1004765.s016.xlsx-A_Reactome_gene_lists-Unnamed_125
Genes (113): AGT, ARHGAP18, ATP6V1C1, BIRC2, CCR7, CCT2, CDS1, CFI, COL6A1, CRTAM, CSNK1E, CXCR3, DHX9, DLG4, DUSP4, DYNLL1, EDNRA, EP300, F3, F9, FGF19, GALR2, GCG, GDF5, GLRA3, GORASP1, GPX1, GRB2, GRIA2, GRIK3, GRIN2B, GSK3A, GSTO1, HS3ST4, HTR1B, IL2RA, IL3RA, IL5, IL5RA, IRS1, IRS2, ITGB3, JAK1, JAK3, JUP, KDM6A, KIF17, KLC4, KPNA2, KSR2, LEO1, LRP6, MAP2K2, MAP3K11, MARK3, MCFD2, MED11, NCAPH2, NCR2, NMBR, NMUR2, NR2F6, NRAS, NRG1, NRG3, NRG4, NUP188, NUP62, OGDH, OR2C1, ORAI1, PAFAH1B1, PAQR3, PDGFA, PDGFB, PDGFRA, PDK4, PEA15, PHC1, PIK3CB, PLCB1, PLD2, POLR2L, PSMA5, PSMB5, PSMB9, PSMD1, PSMD13, PSMD14, PSMD8, PSMD9, PSME2, PSME3, PSMF1, ROR2, RPS16, RPS25, RPS3A, RPS8, RRM2, SEC22A, SKAP2, SLC28A2, SNRPA, SPOP, TDP2, TLR5, UBA52, VIP, VTA1, WAPL, WIPF3, ZFPM1

Column: pcbi.1004765.s016.xlsx-A_Reactome_gene_lists-Unnamed_126
Genes (111): AGXT, ARHGAP19, ATP6V1C2, BIRC3, CCR8, CCT3, CDS2, CFL1, COL6A2, CSK, CSNK2A1, CXCR4, DICER1, DSN1, DUSP5, DYRK1A, EDNRB, EPM2A, F5, FGF2, FOLR1, GALR3, GCGR, GOSR2, GPX2, GRIA3, GRIK4, GRIN1, GRIN2C, GSK3B, GSTO2, HAPLN1, HS3ST5, HTR1D, IL2RB, IL5, IL5RA, IQGAP1, IRS2, ITGA2B, JAK1, JAK2, KBTBD7, KDM6B, KIF24, KLK2, KNG1, LAMTOR2, LGR4, LIG1, LRRFIP1, MAP3K11, MAPK1, MED12, MIA3, MLST8, NCR3, NDC80, NMS, NPB, NR3C1, NRG1, NRG2, NRG4, NUP205, NUP85, OR2C3, OTC, PAQR3, PCM1, PDGFA, PDGFB, PDGFRA, PDGFRB, PDP1, PEBP1, PHC2, PIK3CD, PLCB2, PLD3, POLR3A, PSMA6, PSMB6, PSMC1, PSMD10, PSMD14, PSMD2, PSMD9, PSME1, PSME3, PSME4, RBCK1, RPS17, RPS26, RPS27A, RPS4X, RPS9, SEC22B, SKP1, SLC28A3, SNRPA1, SPOPL, SPTAN1, TIMELESS, TLR6, UBB, VIPR1, WEE1, XPO1, YES1, ZFPM2

Column: pcbi.1004765.s016.xlsx-A_Reactome_gene_lists-Unnamed_127
Genes (110): AGXT2, ARHGAP20, ATP6V1D, BLK, CCR9, CCT4, CEL, CHUK, COL6A3, CSNK2A2, CTLA4, CXCR5, DIS3, DUSP6, DVL1, E2F1, ERBB2, F2, F7, FGF20, FUCA1, GHRL, GLRB, GPX3, GRIA1, GRIA4, GRIK5, GRIN2A, GRIN2D, GSTP1, HBEGF, HS3ST6, HSPG2, HTR1E, IGL, IL2RG, IL5RA, IQGAP1, IRS1, ITCH, ITGA2B, ITGB3, JAK2, JAK3, KDM7A, KDR, KIF3A, KIT, KLK3, LAMP2, LAMTOR3, LGR5, LIG3, MAML1, MAPK1, MAPK3, MED13, MTOR, MYH1, NCR3LG1, NDE1, NMU, NPBWR1, NR3C2, NRG2, NRG3, NTRK1, NUP210, NUP88, OR2D2, PAH, PCNT, PDGFA, PDGFB, PDGFRA, PDGFRB, PDP2, PEA15, PHB1, PHC3, PIK3R1, PLCB3, PLD4, POLR3B, PSMA7, PSMB7, PSMC2, PSMD11, PSMD2, PSMD3, PSME1, PSME2, PSME4, PSMF1, RBX1, RPS18, RPS27, RPS4Y1, RPSA, RYK, SEC22C, SKP2, SLC29A1, SNRPB, SPTBN1, SUFU, TIPIN, TLR7, UBC, VIPR2

Column: pcbi.1004765.s016.xlsx-A_Reactome_gene_lists-Unnamed_128
Genes (109): AHCY, ARHGAP22, ATP6V1E1, BLMH, CCRL2, CCT5, CEPT1, CLEC4A, COL6A5, CSNK2B, CTSA, CXCR6, DNAJC8, DUSP7, DVL2, E2F2, ERBB3, F2R, F8, FGF22, FURIN, GHSR, GPX7, GRIK1, GRIN1, GRIN2B, GSK3A, GSTT1, HBA1, HGS, HS6ST1, HTR1F, HTR3A, IBSP, IL3, IQGAP1, IRS1, IRS2, ITGA2B, ITGB3, ITPR1, JAK3, JUP, KBTBD7, KIF3B, KIT, KITLG, KMT2A, KNTC1, LAT, LGR6, LIG4, MAML2, MAPK3, MARK3, MED13L, MYH13, NCAM1, NDEL1, NMUR1, NPBWR2, NR4A1, NRG3, NRG4, NUP214, NUP93, OR2D3, OSCAR, PAOX, PAQR3, PDE6D, PDGFB, PDGFRA, PDGFRB, PDPR, PEA15, PEBP1, PIK3R2, PLD6, POLR3C, POT1, PPP2CA, PRKACA, PSMA8, PSMB8, PSMC3, PSMD12, PSMD3, PSMD4, PSME2, PSME3, PSMF1, RAD1, RCHY1, RPS19, RPS27A, RPS5, SCRIB, SEC11A, SEC23A, SLC29A2, SNRPB2, SRC, SYVN1, TFDP1, TLR8, TOP3A, VPS28, XPO1

Column: pcbi.1004765.s016.xlsx-A_Reactome_gene_lists-Unnamed_129
Genes (111): AHCYL1, ARHGAP23, ATP6V1E2, BLNK, CCT6A, CD55, CERK, CLEC4C, COL6A6, CTDNEP1, CTSB, CYSLTR1, DNMT1, DUSP8, DVL3, E2F3, ERBB4, F2RL1, F9, FGF23, FUT3, GNA11, GNRH1, GPX8, GRIK2, GRIN2A, GRIN2C, GSK3B, GSTT2, HBB, HRAS, HS6ST2, HTR3B, HTR5A, ICAM1, IGLL5, IL3RA, IRS1, IRS2, ITGA2B, ITGB3, ITPR1, ITPR2, JAK1, KBTBD7, KIF3C, KIT, KITLG, KL, KMT2B, KTN1, LCK, LRP5, MAD2L2, MAML3, MAP2K1, MARK3, MED14, MLST8, MYH15, NEFL, NEK6, NMUR2, NPFF, NR4A2, NRG4, NUP35, NUP98, OR2F1, PAQR3, PCBD1, PDGFA, PDGFRA, PDGFRB, PEA15, PEBP1, PHB1, PIK3R3, PKD1, PNPLA2, POLR3D, PPARD, PPP2CB, PRKACB, PSMB1, PSMB9, PSMC4, PSMD13, PSMD4, PSMD5, PSME3, PSME4, PTK2, PVR, RAD17, RAD50, RNF111, RPS2, RPS28, RPS6, SEC11C, SEC23IP, SLC29A3, SMURF1, SNRPD1, TESK1, TFDP2, TLR9, TOPBP1, TTC21B, VPS37A

Column: pcbi.1004765.s016.xlsx-A_Reactome_gene_lists-Unnamed_130
Genes (111): AK1, ARHGAP24, ATP6V1F, BRAF, CCT7, CERS1, CLEC4D, COL9A1, CTSC, CUL1, CYSLTR2, DNMT3A, DUSP9, E2F4, ECT2, ERCC2, F2RL2, FCER1G, FGF3, FUT8, GNA14, GNRH2, GRIK3, GRIN2B, GRIN2D, GSK3B, GSTT2B, HBEGF, HGS, HS6ST3, HTR3C, ICAM2, IL17RD, IL5, INSL5, IRS2, ITGA2B, ITGB3, ITPR2, ITPR3, JAK1, JAK2, KDR, KIFAP3, KIT, KITLG, KL, KLB, KMT2C, LCP2, LIMK1, LRP6, MAMLD1, MAP2K2, MAPK8, MED15, MLST8, MTOR, MYH2, NECTIN2, NEK7, NF1, NPFF, NPFFR1, NR4A3, NTRK1, NUP37, NUP58, OR2F2, PDGFA, PDGFB, PDGFRB, PDPK1, PEA15, PEBP1, PHB1, PHGDH, PKD2, PNPLA3, POLR3E, PPP2CA, PPP2R1A, PRKACG, PSMB10, PSMC1, PSMC5, PSMD14, PSMD5, PSMD6, PSME4, PSMF1, PTEN, RAD50, RB1, RIPK1, RNF123, RPS20, RPS29, RPS7, RXRA, SEC24A, SEC61A1, SLC29A4, SMURF2, SNRPD2, TK2, TNIP2, TP53, TULP3, TYROBP, VPS37B

Column: pcbi.1004765.s016.xlsx-A_Reactome_gene_lists-Unnamed_131
Genes (112): AK2, ARHGAP25, ATP6V1G1, BRAP, CCT8, CDC42, CERS2, CLEC4E, COL9A2, CTSD, DAGLA, DBF4, DNMT3B, E2F5, EFNA1, ERCC3, ERCC6L, F2RL3, FGA, FGF4, GALNT1, GNA15, GNRHR, GRIK4, GRIN2C, GSR, GSTZ1, HAVCR2, HIP1R, HRAS, HSPG2, HTR3D, ICAM3, IL2, IL5RA, ITGA2B, ITGB3, ITPR3, JAK1, JAK2, JAK3, KIT, KITLG, KL, KLB, KMT2D, KNG1, KRAS, LEFTY2, LIMK2, LZTFL1, MAP3K11, MAP3K7, MAPKAP1, MBD4, MED16, MTOR, MYH3, NCAM1, NEK9, NPFFR1, NPFFR2, NR5A1, NRAS, NUP42, NUP43, OR2G2, PAQR3, PDGFB, PDGFRA, PEA15, PEBP1, PHB1, PHLPP1, PHYKPL, PIK3CA, PLCG1, PLK1, PNPLA8, POLR3F, PPP2CB, PPP2R1B, PRKCA, PSMB11, PSMC2, PSMC6, PSMD2, PSMD6, PSMD7, PSMF1, PTPN11, PTTG1, RAD9A, RAET1E, RBBP4, RNF138, ROCK1, RPS21, RPS3, RPS8, SCO1, SEC24B, SEC61A2, SLC2A1, SNRPD3, TCF7, TOP2A, TP53BP1, TRAF3, UBA52, VASP, VPS37C

Column: pcbi.1004765.s016.xlsx-A_Reactome_gene_lists-Unnamed_132
Genes (110): AK5, ARHGAP26, ATP6V1G2, BRK1, CD59, CDK5, CERS3, CLEC5A, COL9A3, CTSE, DAGLB, DCTN1, DNMT3L, EFNA2, EMD, EREG, EVL, FFAR1, FGB, FGF5, GALNT10, GNAQ, GRIK5, GRIN2D, GSTP1, HBEGF, HP, HPGDS, HTR3E, HYAL1, ICAM4, IL17RD, IL2RA, IQGAP1, ITGB3, ITPR1, JAK1, JAK2, JAK3, KBTBD7, KITLG, KL, KLB, KMT2E, KRAS, KSR1, LIN7B, LPAR1, LYN, MAPK1, MAPK11, MCRS1, MDM2, MED17, MEN1, MYH4, NCAM1, NEFL, NIPBL, NPFFR2, NPS, NR5A2, NRG1, NUP50, OAS1, OR2G3, PDGFA, PDGFRA, PDGFRB, PEBP1, PHB1, PHLPP2, PIK3CB, PIPOX, PLK4, POLR3G, PPP2CA, PPP2R1A, PPP2R5A, PRKCB, PSMB2, PSMC3, PSMD1, PSMD3, PSMD7, PSMD8, PTDSS1, PTK2, RAD21, RAD9B, RBBP7, RICTOR, RNF14, RPS23, RPS27A, RPS3A, RPS9, SCO2, SEC24C, SEC61B, SELL, SLC2A10, SNRPE, TCF7L1, TRAF6, TYMS, UBA52, UBB, VPS37D, WASL

Column: pcbi.1004765.s016.xlsx-A_Reactome_gene_lists-Unnamed_133
Genes (108): AK7, ARHGAP28, ATP6V1G3, BST2, CDKN2A, CERS4, CGA, CLEC6A, CREB1, CTSF, DCTN2, DGKA, DROSHA, EFNA3, ENSA, ERLEC1, FAM13A, FFAR2, FGF6, FGG, GALNT11, GNB1, GPBAR1, GRIN1, GRIP1, H1-0, HCK, HPR, HYAL2, IL2, IL2RB, IRS1, ITGA1, ITPR1, ITPR2, JAK2, JAK3, KBTBD7, KIT, KL, KLB, KRAS, KSR1, KSR2, LPAR2, MAD1L1, MAOA, MAPK1, MAPK12, MAPK3, MBD3, MCOLN1, MDC1, MED18, MIB1, MYH6, NEFL, NF1, NPS, NPSR1, NR6A1, NRG2, NSL1, NUP54, OAS2, OR2G6, PDGFB, PDGFRB, PEA15, PHB1, PIK3AP1, PIK3CD, PLCG1, PNMT, POLR3GL, PPP2CB, PPP2R1A, PPP2R1B, PPP2R5B, PRKCG, PSMB3, PSMC4, PSMD10, PSMD4, PSMD8, PSMD9, PTDSS2, RANBP2, RELA, RFC2, RIPK1, RNF144B, RPS24, RPS4X, RPS6KB2, RPSA, SATB1, SDHA, SEC24D, SEC61G, SH2D1A, SLC2A11, SNRPF, TCF7L2, UBA52, UBB, UBC, VPS4A

Column: pcbi.1004765.s016.xlsx-A_Reactome_gene_lists-Unnamed_134
Genes (109): AK8, ARHGAP29, ATP6V1H, BTC, CDX2, CERS5, CHRM1, CLEC7A, CREBBP, CTSH, DCTN3, DGKB, DUS2, EFNA4, EP300, FAM13B, FAU, FFAR3, FGF7, FGR, GALNT12, GNB2, GPER1, GRIN2A, GRIP2, H2AB1, HERC5, HPX, HYAL3, IL2RA, IL2RG, IRS2, ITGA10, ITPR2, ITPR3, JAK3, JUN, KBTBD7, KIT, KITLG, KLB, KRAS, KSR1, KSR2, LAMTOR2, LPAR3, MAD2L1, MAOB, MAPK14, MAPK4, MBIP, MCOLN2, MED19, MGMT, MIB2, MOV10, MYH7, NF1, NPSR1, NPW, NRAS, NRBF2, NRG3, NUDC, NUP62, OAS3, OR2H1, PDGFRA, PEA15, PEBP1, PIK3CA, PIK3R1, PLCG1, POLR3H, PPM1K, PPP2CA, PPP2R1A, PPP2R5A, PPP2R5C, PRKACA, PSMB4, PSMC5, PSMD11, PSMD5, PSMD9, PSME1, PTEN, RAF1, RANGAP1, RFC3, RING1, RIPK3, RNF182, RPS25, RPS4Y1, SDHB, SEC31A, SEH1L, SFN, SH2D1B, SHC1, SLC2A12, SNRPG, SPCS1, TNRC6A, UBB, UBC, ULK3, VPS4B

Column: pcbi.1004765.s016.xlsx-A_Reactome_gene_lists-Unnamed_135
Genes (110): ADA2, AK9, ANOS1, ARHGAP30, ATP7A, BTK, CERS6, CHRM2, CNKSR1, CRMP1, CTSK, DGKD, DHFR, E2F4, EFNA5, ERCC6L, FBXW7, FFAR4, FGD1, FGF8, GALNT13, GNB3, GPR132, GRIN2B, H2AX, HGF, HRAS, HSP90AA1, IDS, IL2RB, IL3, ITGA11, ITGA2B, ITPR3, JAK1, KBTBD7, KIT, KITLG, KL, KRAS, KSR1, KSR2, LAMTOR2, LAMTOR3, LPAR5, MAPK1, MAPK3, MAPK6, MAPRE1, MAT1A, MCOLN3, MCRS1, MED20, MLH1, MLST8, MYC, MYH7B, NPY, NRAS, NRBP1, NRG1, NRG4, NTS, NUF2, NUP85, OASL, OR2H2, PDGFRB, PEBP1, PHB1, PIK3CB, PIK3R2, POLR3K, PPP2CA, PPP2CB, PPP2R1B, PPP2R5B, PPP2R5D, PRKAR2B, PRODH, PSMB5, PSMC6, PSMD12, PSMD6, PSME1, PSME2, PTPMT1, RASGRF1, RCC2, RFC4, RNF19B, RNF2, ROCK1, RPS26, RPS5, SDHC, SEL1L, SIGLEC1, SLC2A13, SOS1, SPCS2, SPTAN1, SRRM1, TNRC6B, TPR, UBC, UBE2I, VCP, VEGFD, VTA1

Column: pcbi.1004765.s016.xlsx-A_Reactome_gene_lists-Unnamed_136
Genes (108): AKAP5, ARHGAP31, ATP7B, BTLA, CETN2, CETP, CHRM3, CNKSR2, CSF2, CTSL, DGKE, DIDO1, E2F5, EFNB1, ESCO1, FDX1, FGD2, FGF9, FLNA, FPR1, GALNT14, GNB4, GPR17, GRIN2C, H2AZ1, HLA-A, HSP90B1, HSPA8, IDUA, IL2RG, IL3RA, ITGA2, ITGB3, JAK1, JAK2, KBTBD7, KIT, KITLG, KL, KLB, KSR1, KSR2, LAMTOR2, LAMTOR3, LAT, MAPK3, MARK4, MAT2A, MCHR1, MEAF6, MED21, MGLL, MNAT1, MTOR, MYH8, NALCN, NFATC1, NPY1R, NRG1, NRG2, NTSR1, NUP107, NUP88, OR2I1, PAQR3, PARP1, PEA15, PHB1, PIAS1, PIK3CD, PIK3R3, POLRMT, PPP2CA, PPP2CB, PPP2R1A, PPP2R5A, PPP2R5C, PPP2R5E, PSAT1, PSMB6, PSMD1, PSMD13, PSMD7, PSME2, PSME3, RAB11A, RASGRF2, RFC5, RNF220, RPS27, RPS27A, RPS6, SACM1L, SDHD, SERPINA1, SIGLEC10, SLC2A2, SPCS3, SRSF1, STK24, SYK, TNRC6C, UBA52, UBE2D1, UBE2N, WDR19, WEE1, XPO1

Column: pcbi.1004765.s016.xlsx-A_Reactome_gene_lists-Unnamed_137
Genes (107): AKR1A1, ARHGAP32, ATP8A1, BTRC, CFP, CGA, CHRM4, CNPY3, COP1, CSF2RA, CTSO, DGKG, DKC1, EARS2, EFNB2, ESCO2, FDX2, FGD3, FGFR1, FN1, FPR2, GALNT15, GNB5, GPR18, GRIN2D, H2BC12L, HLA-B, HSPA8, IL3, IL5, ITGA2B, ITPR1, JAK2, JAK3, KCNJ10, KERA, KIT, KITLG, KL, KLB, KRAS, KSR2, LAMTOR2, LAMTOR3, LAT, MAP2K1, MAPKAPK5, MAPRE1, MAT2B, MCHR1, MCHR2, MECOM, MED22, MMRN1, MPG, MYC, MYO1C, NEDD4L, NLK, NPY2R, NRG2, NRG3, NTSR2, NUP133, NUP93, OR2J1, PDE3B, PEBP1, PGR, PIK3CA, PIK3R1, PIN1, POU2F1, PPP2CA, PPP2CB, PPP2R1A, PPP2R1B, PPP2R5B, PPP2R5D, PPP5C, PSMA1, PSMB7, PSMD10, PSMD14, PSMD8, PSME3, PSME4, RAB11FIP3, RNF25, RPS27A, RPS6KA1, RPS7, SATB1, SIGLEC11, SLC16A1, SLC17A5, SLC2A3, SLC44A1, SRP14, SRSF11, STK26, THEM4, UBA52, UBE2D2, UBE2V2, WDR35, XRCC4

Column: pcbi.1004765.s016.xlsx-A_Reactome_gene_lists-Unnamed_138
Genes (107): AKR1B1, ANOS1, ARHGAP33, ATP8A2, C1QA, CAVIN1, CGA, CH25H, CHRM5, CR1, CSF2RB, CTSS, DGKH, DMC1, EDC3, EFNB3, ESPL1, FDXR, FGD4, FGFR2, FPR3, FYN, GALNT16, GNG10, GPR31, GRIP1, H3-3A, HLA-C, HSPH1, IL3RA, IL5RA, ITGA3, ITPR2, JAK3, KBTBD7, KCNJ12, KHK, KITLG, KL, KLB, KRAS, KSR1, LAMTOR2, LAMTOR3, LAT, MAP2K1, MAP2K2, MARK3, MED1, MED23, MEN1, MGST1, MORF4L1, MPL, MRE11, MYO18A, MYO5A, NPY4R, NRG3, NRG4, NUP153, NUP98, OPN4, OR2J2, OSTM1, PARD6A, PDGFA, PHB1, PIK3CB, PIK3R2, PLCG1, PPARA, PPP2CB, PPP2R1A, PPP2R1B, PPP2R5A, PPP2R5C, PPP2R5E, PSMA1, PSMA2, PSMB8, PSMD11, PSMD2, PSMD9, PSME4, PSMF1, RAB3IP, RNF168, RNF34, RPS28, RPS6KA2, RPS8, SEC13, SFN, SIGLEC12, SLC16A3, SLC2A4, SLC35A1, SLC44A2, SRP19, SRSF2, TFDP1, TNRC6A, UBB, UBE2D3, UIMC1, XRCC5

Column: pcbi.1004765.s016.xlsx-A_Reactome_gene_lists-Unnamed_139
Genes (103): AKR1B15, ARHGAP35, ATP8B1, C1QB, CHAT, CNKSR1, CRCP, CSK, CTSV, DGKI, DNA2, EDC4, EGF, FBXO5, FEN1, FGFR3, FLNA, FSHB, GALNT18, GNG11, GPR37, GRIP2, HDAC6, HLA-DPA1, HYOU1, IL5, IQGAP1, ITGA4, ITPR3, KBTBD7, KCNJ15, KIT, KL, KLB, KRAS, KSR1, KSR2, LALBA, LAMTOR3, LAT, LCK, MAP2K2, MAP3K11, MED24, MEF2C, MGST2, MIS12, MORF4L2, MSH2, MTNR1A, MYO6, NAPEPLD, NPY5R, NRG4, NSD2, NUP155, NUP58, OR2J3, OXT, P2RY1, PAQR3, PDE6A, PDGFB, PDZD11, PIK3CD, PIK3R3, PLCG1, PML, PPARD, PPP2R1A, PPP2R1B, PPP2R5A, PPP2R5B, PPP2R5D, PPP5C, PSMA2, PSMA3, PSMB9, PSMD12, PSMD3, PSME1, PSMF1, PTTG1, RAB8A, RBBP4, RNF4, RNF8, RPS29, RPS6KA3, RPS9, SEH1L, SIGLEC5, SLC16A8, SLC2A5, SLC44A3, SRD5A3, SRP54, SRSF3, TICAM1, TNRC6B, UBC, UBE2N, XRCC6

Column: pcbi.1004765.s016.xlsx-A_Reactome_gene_lists-Unnamed_140
Genes (106): AKR1C1, ARHGAP36, ATP8B2, C1QC, CHCHD4, CHD9, CNKSR2, CREB1, CSNK2A1, CUL1, DGKK, DSN1, EED, EGFR, FBXW11, FGF1, FGFR4, FMNL1, FSHR, GAB2, GALNT2, GNG12, GPR37L1, HCN1, HIF1A, HLA-DPB1, IGF2R, IL5RA, IRS1, ITGA5, JAK1, KCNJ16, KIT, KITLG, KLB, KRAS, KSR1, KSR2, LAMTOR1, LAT, LCK, LCT, LGALS9, MAP3K11, MAPK1, MED25, MEF2D, MGST3, MRGBP, MRTFA, MSH3, MTNR1B, NAPA, NCOR1, NTS, NUP160, NUP42, OR2K2, OXTR, P2RY12, PAQR3, PDE3B, PDE6B, PDGFRA, PIK3R1, PLCG1, PLN, POM121, PPARG, PPP2CA, PPP2R1B, PPP2R5A, PPP2R5B, PPP2R5C, PPP2R5E, PSMA1, PSMA3, PSMA4, PSMC1, PSMD13, PSMD4, PSME2, PTTG1, RAD21, RBBP7, RHO, RNF41, RPA1, RPS3, RPS6KA6, RPSA, SCMH1, SGO1, SIGLEC6, SLC25A14, SLC2A6, SLC44A4, SPTAN1, SRP68, SRSF4, ST3GAL1, TICAM2, TNRC6C, UBE2V1, VANGL2, WRN

Column: pcbi.1004765.s016.xlsx-A_Reactome_gene_lists-Unnamed_141
Genes (102): AKR1C2, ARHGAP39, ATP8B3, C1R, CHKA, CKAP4, CNR1, CREBBP, CSNK2A2, CUL2, DGKQ, DYNC1H1, EEF1A1, ENAH, FEN1, FGF10, FGG, FMNL2, FZD1, GALNT3, GAS6, GNG13, GPR39, HCN2, HIF1AN, HLA-DQA1, IQGAP1, IRS2, ITGA6, JAK2, KCNJ2, KITLG, KL, KRAS, KSR1, KSR2, LAMTOR2, LUM, LYN, MAP2K1, MAPK1, MAPK3, MED26, MKKS, MMP10, MSH6, MSL1, MTR, MYH10, NAPB, NCOR2, NMS, NTSR1, NUP188, OR2L13, P2RY1, PDE3B, PDE6G, PDGFA, PDGFRB, PIK3R2, PLCG2, PPM1A, PPM1B, PPP2CB, PPP2R5A, PPP2R5B, PPP2R5C, PPP2R5D, PPP5C, PSMA2, PSMA4, PSMA5, PSMC2, PSMD14, PSMD5, PSME3, RAD21, RAF1, RANBP2, RBM8A, RNF6, RP2, RPA2, RPS3A, RRAS, SEH1L, SGO2, SIGLEC7, SLC25A27, SLC2A7, SLC44A5, SP1, SRP72, SRSF5, ST3GAL2, STK24, TJP1, TRAT1, UNC93B1, WNT1, XRCC1

Column: pcbi.1004765.s016.xlsx-A_Reactome_gene_lists-Unnamed_142
Genes (98): AKR1C3, ARHGAP4, ATP8B4, C1S, CEP43, CHKB, CMA1, CNR2, CRK, CSNK2B, CUL3, DGKZ, DYNC1I2, EPHA1, FGF16, FMNL3, FN1, FZD10, GALNT4, GATA1, GNG2, GPR4, HCN3, HIF3A, HLA-DQA2, IRS1, ITGA2B, ITGA7, JAK3, KCNJ3, KL, KLB, KSR1, KSR2, LAMTOR2, LAMTOR3, LYVE1, MAP2K1, MAP2K2, MAPK11, MARK3, MED27, MKS1, MMP2, MSL2, MTRR, MUS81, MYH11, NAPG, NCSTN, NMU, NTSR2, NUP205, OR2L2, P2RY10, PABPN1, PDGFA, PDGFB, PDPK1, PFN1, PIK3R3, PPP2R1A, PPP2R5B, PPP2R5C, PPP2R5D, PPP2R5E, PRDM7, PRKCB, PRKCD, PSMA1, PSMA3, PSMA5, PSMA6, PSMC3, PSMD2, PSMD6, PSME4, RANBP2, RANGAP1, RPA3, RPGRIP1L, RPS27A, RPS4X, SIGLEC8, SKA1, SLC2A8, SRP9, SRSF6, ST3GAL3, STAT3, STK26, SUCLA2, SYNJ1, TJP2, TPR, TRIB3, WNT11, XRCC2

Column: pcbi.1004765.s016.xlsx-A_Reactome_gene_lists-Unnamed_143
Genes (105): AKR1C4, ARHGAP40, ATP9A, C2, CHPT1, CMAS, CREB1, CRP, CTNNA1, CUL5, DRD1, DYNLL1, EEF1A2, EPHA10, FGF17, FOXM1, FOXO1, FZD2, GALNT5, GATA2, GDI1, GNG3, GPR55, HCN4, HIRA, HLA-DQB1, IGH, IRS2, ITGA8, ITGB3, KBTBD7, KCNJ4, KLB, KLRC2, KRAS, KSR2, LAMTOR2, LAMTOR3, LAMTOR4, LAT, MAP2K2, MAP3K11, MAPK12, MDH1, MED29, MOV10, MRPL1, MSL3, MUTYH, MYH14, NAT1, NCAM1, NECAP1, NEURL1, NMUR1, NUP210, OPRD1, OR2L3, P2RY11, PACS1, PDGFB, PDGFRA, PDPK1, PEA15, PIP5K1B, PPP2CA, PPP2R1B, PPP2R5C, PPP2R5D, PPP2R5E, PPP5C, PRDX1, PSMA1, PSMA2, PSMA4, PSMA6, PSMA7, PSMB8, PSMC4, PSMD3, PSMD7, PSMF1, RANGAP1, RCC2, RNGTT, RPS27A, RPS4Y1, RYR1, SCLT1, SH3RF1, SIGLEC9, SKA2, SLC2A9, SRPRA, SRSF7, ST3GAL4, SUCLG1, SUZ12, SYNJ2, TFDP1, TLR3, TSC2, UBA52, WNT4, XRCC3

Column: pcbi.1004765.s016.xlsx-A_Reactome_gene_lists-Unnamed_144
Genes (104): AKR1D1, ARHGAP44, ATP9B, C3, CLOCK, CNIH1, CRH, CSF2, CTNNA2, CUL7, DRD2, DYRK1A, EEF1B2, EPHA2, FGF18, FOXO3, FZD3, FZR1, GALNT6, GATA3, GDI2, GNG4, GPR65, H1-1, HLA-DQB2, HRAS, ITGA2B, ITGA9, ITPR1, KCNJ5, KIR2DS2, KLRD1, KRAS, KSR1, LAMTOR2, LAMTOR3, LAMTOR5, LAT, LCK, MAP2K4, MAP3K11, MAPK1, MAPK13, MDH2, MED30, MRPL10, MTA1, MYC, MYH9, NAT2, NBN, NCAN, NEURL1B, NMUR2, NSF, NUP214, OPRK1, OR2L5, P2RY2, PAK2, PDGFRA, PDGFRB, PDPN, PEBP1, PLCB1, PPP2CB, PPP2R5A, PPP2R5D, PPP2R5E, PPP5C, PRDX2, PSMA1, PSMA2, PSMA3, PSMA5, PSMA7, PSMA8, PSMC5, PSMD4, PSMD8, PTAFR, PYGO1, RCC2, RNMT, RPS27, RPS5, RYR2, SDCCAG8, SFN, SKP1, SLAMF6, SLC30A1, SMC1A, SRPRB, SRSF9, ST3GAL5, SUCLG2, TERF1, TICAM1, TLR4, VAV1, WNT5A, XPO1, XRCC4

Column: pcbi.1004765.s016.xlsx-A_Reactome_gene_lists-Unnamed_145
Genes (101): AKR7A2, ARHGAP5, AVP, C4A, CLPS, CNIH2, CRHR1, CSF2RA, CTNNB1, CXADR, DRD3, E2F1, EEF1D, EPHA3, FGF19, FOXO4, FZD4, GALNT7, GATA4, GINS1, GMIP, GNG5, GPR68, H1-5, HLA-DRA, HSPA8, ITGAD, ITGB3, ITPR2, KCNJ6, KIR2DS4, KLRK1, KSR1, KSR2, LAMTOR3, LAT, LCK, MAP2K1, MAP2K6, MAPK1, MAPK11, MAPK14, MED31, MGAM, MRPL11, MTA2, MYL12B, NCAM1, NCOA1, NEFL, NEIL1, NOTCH1, NPB, NUP35, OCRL, OPRL1, OR2L8, P2RY6, PBRM1, PDGFRB, PDPK1, PECAM1, PHB1, PLCB2, PPP2R1A, PPP2R5B, PPP2R5E, PPP5C, PRDX5, PRKCA, PSMA2, PSMA3, PSMA4, PSMA6, PSMA8, PSMB1, PSMC6, PSMD5, PSMD9, PTPN1, PYGO2, RNPS1, RPS27, RPS27A, RPS6, RYR3, SKP2, SLAMF7, SLC30A2, SMC3, SSR1, ST3GAL6, SUGP1, SUMO1, SURF1, TERF2, TICAM2, TNFRSF10A, TPTE, WNT5B, XRCC5

Column: pcbi.1004765.s016.xlsx-A_Reactome_gene_lists-Unnamed_146
Genes (100): AKR7A3, ARHGAP6, AVPR2, C4B, CERT1, CNIH3, CRHR2, CSF2RB, CUL3, CYBA, DRD4, E2F2, EEF1E1, EPHA4, FGF2, FRS2, FZD5, GALNT8, GATA5, GINS2, GNG7, GOPC, GRP, H1-2, HLA-DRB1, ITGAE, ITPR1, ITPR3, KCNA1, KCNJ9, KIR2DS5, KRAS, KSR2, LAMTOR2, LAT, LCK, LCP2, MAP2K1, MAP2K2, MAP3K11, MAPK12, MAPK3, MED4, MRPL12, MTA3, MYL6, NAGLU, NCOA2, NCOA3, NEIL2, NF1, NPBWR1, NR4A1, NUP37, OPRM1, OR2M2, PDPK1, PEA15, PF4, PICALM, PIK3C3, PIK3CA, PLCB3, PPP2R1B, PPP2R5C, PPP5C, PRKAA1, PRKCB, PSMA1, PSMA3, PSMA4, PSMA5, PSMA7, PSMB1, PSMB10, PSMD1, PSMD6, PSME1, PTPN11, RBBP5, RPS27A, RPS7, RRN3, SCNN1A, SEC13, SFI1, SLC30A3, SMURF1, SPC24, SSR2, ST6GAL1, TACO1, TERF2IP, TJP1, TNFRSF10B, TP53, TPR, TPTE2, TRA, XRCC6

Column: pcbi.1004765.s016.xlsx-A_Reactome_gene_lists-Unnamed_147
Genes (99): AKR7L, ARHGAP8, AZGP1, C4BPA, COL7A1, COQ2, CSF2, CSK, CYBB, DAB2IP, DRD5, E2F3, EEF1G, EPHA5, FGF20, FRS3, FZD6, GALNT9, GATA6, GINS3, GNG8, GRB2, GRPR, H1-3, HLA-DRB3, ITGAL, ITPR2, JAK1, KCNA10, KIR3DS1, KSR1, LAMTOR2, LAMTOR3, LCK, LIN7A, LYN, MAP2K1, MAP2K2, MAP3K11, MAP3K3, MAPK13, MAPKAP1, MED6, MRPL13, MYL9, NCAN, NCOA1, NEFL, NFRKB, NNMT, NPBWR2, NRAS, NUP43, OR2M3, OXT, PDCD6IP, PEA15, PEBP1, PFN1, PIK3C2A, PIK3CA, PIK3R1, PORCN, PPP2R5A, PPP2R5D, PRKAA2, PRKCD, PSMA1, PSMA2, PSMA4, PSMA5, PSMA6, PSMA8, PSMB10, PSMB11, PSMD10, PSMD7, PSME2, PTPN2, RBX1, RPS8, SCNN1B, SEC13, SEH1L, SLBP, SLC30A5, SMO, SMURF2, SPC25, SSR3, ST6GAL2, TFDP1, TIMMDC1, TJP2, TNFSF10, TP53BP1, TRB, TXNL4A, VAC14

Column: pcbi.1004765.s016.xlsx-A_Reactome_gene_lists-Unnamed_148
Genes (98): AKT1, ARHGAP9, BEST1, C4BPB, COQ2, COQ3, CSF2RA, CTNNB1, DAPP1, DCC, E2F4, ECT2, EEF2, EPHA6, FGF22, FURIN, FZD7, GALNTL5, GINS4, GLG1, GNGT1, H1-4, H2AB1, HCAR1, HLA-DRB4, ITGAM, ITPR3, JAK2, KCNA2, KIT, KSR2, LAMTOR3, LAT, LIN7B, MAP2K1, MAP2K2, MAP3K11, MAP3K7, MAPK1, MAPK14, MAPKAPK2, MARK3, MED7, MRPL14, MYLK, NCOA2, NCOR2, NDST1, NF1, NHEJ1, NPW, NR1H4, NRG1, NUP50, OR2M4, OXTR, PEBP1, PHB1, PIK3CA, PIK3CB, PIK3R2, POLR2A, PPP2CA, PPP2R5B, PPP2R5E, PPP6C, PRKAB1, PRKCZ, PSMA2, PSMA3, PSMA5, PSMA6, PSMA7, PSMB1, PSMB11, PSMB2, PSMD11, PSMD8, PSME3, PTPN6, RNF146, RPS9, SCNN1D, SEH1L, SGO1, SLC30A6, SNAPC1, SOCS1, SPDL1, SSNA1, SSR4, ST6GALNAC1, TINF2, TLR3, TP53, U2AF1, UBA52, UCP1

Column: pcbi.1004765.s016.xlsx-A_Reactome_gene_lists-Unnamed_149
Genes (96): ALAD, ARHGDIA, BEST2, C5, COQ5, COX17, CSF2RB, CTSB, DCTN1, DCX, E2F5, EDN1, EFTUD2, EPHA7, FGF23, FYN, FZD8, GALNTL6, GMNN, GNA11, GNGT2, H2AC4, H2AX, HCAR2, HLA-DRB5, ITGAV, JAK1, JAK3, KCNA3, KITLG, LAMTOR2, LAT, LCK, LIN7C, MAP2K2, MAP3K11, MAP3K8, MAPK1, MAPK3, MAPKAPK3, MDM2, MED8, MRPL15, NCF1, NCOR1, NDST2, NPLOC4, NPY, NRAS, NRG2, NUP54, OPLAH, OR2M5, PDYN, PHB1, PIK3C3, PIK3CB, PIK3R1, PIK3R3, POLR2B, PPP2CB, PPP2R5C, PPP5C, PPP6R1, PRKAB2, PSMA1, PSMA3, PSMA4, PSMA6, PSMA7, PSMA8, PSMB10, PSMB2, PSMB3, PSMD12, PSMD9, PSME4, RAE1, RNF43, RPSA, SCNN1G, SGO1, SGO2, SLC30A7, SNAPC2, SOCS3, SSTR3, ST6GALNAC2, STAG1, TLR4, TNIK, TRADD, TRAM1, U2AF2, UBB, UCP2

Column: pcbi.1004765.s016.xlsx-A_Reactome_gene_lists-Unnamed_150
Genes (95): ALAS1, ARHGDIB, BEST3, C6, COQ6, CPA3, CSK, CTSK, DCTN2, DKK1, EDN2, EHMT2, EMD, EPHA8, FGF3, FZD9, GAB1, GANAB, GNA12, GNRH1, GOLGA2, H2AC6, H2AZ1, HCAR3, HLA-E, ITGAX, JAK2, KBTBD7, KCNA4, KL, LAMTOR3, LCK, MAOA, MAP2K1, MAP2K4, MAP3K11, MAPK1, MAPK3, MAPKAP1, MARK3, MED9, MRPL16, NCF2, NCOR2, NDST3, NPY1R, NRG1, NRG3, NTHL1, NUP62, OR2M7, PAOX, PENK, PIK3C3, PIK3CA, PIK3CD, PIK3R2, PLCB1, POLR2C, PPP2R1A, PPP2R5D, PPP6R3, PRKAG1, PSMA1, PSMA2, PSMA4, PSMA5, PSMA7, PSMA8, PSMB1, PSMB11, PSMB3, PSMB4, PSMD13, PSME1, PSMF1, RANBP2, RPS27A, SEH1L, SGK1, SGO2, SKA1, SLC30A8, SNAPC3, SPSB1, ST6GALNAC3, STAG2, TCP1, TNFRSF10A, TNRC6A, TRAF2, UBA52, UBC, UCP3, UPF3B

Column: pcbi.1004765.s016.xlsx-A_Reactome_gene_lists-Unnamed_151
Genes (95): ALAS2, ARHGDIG, BEST4, C7, COQ7, CPB1, CTSL, CUL3, DCTN3, DLG1, DYNLT2, EDN3, EIF1AX, ENSA, EPHB1, FGF4, GABBR1, GAS6, GNA13, GNRH2, GORASP1, GRB2, H2AC7, H2BC12L, HCRT, HLA-F, ITGB1, JAK3, KCNA5, KIT, KLB, LAT, MAP2K1, MAP2K2, MAP2K7, MAPK1, MAPK3, MAPKAP1, MAPKAPK2, MARK3, MLST8, MMAA, MRPL17, NCF4, NDST4, NPY2R, NRG2, NRG4, NSD1, NUP85, OGG1, OR2S2, PAPSS1, PF4, PIK3CA, PIK3CB, PIK3CG, PIK3R4, PLCB2, POLR2D, PPP2R1B, PPP2R5E, PREB, PRKAG2, PSMA2, PSMA3, PSMA5, PSMA6, PSMA8, PSMB1, PSMB10, PSMB2, PSMB4, PSMB5, PSMD14, PSME2, PTEN, RNASEL, RSPO1, SGK2, SKA1, SKA2, SLC25A6, SLC31A1, SNAPC4, SPSB2, ST6GALNAC4, TAOK1, TNFRSF10B, TNRC6B, TREM1, UBA52, UBE2C, UQCR10, WTAP

Column: pcbi.1004765.s016.xlsx-A_Reactome_gene_lists-Unnamed_152
Genes (97): ALB, ARHGEF1, BSND, C8A, CPB2, CPNE1, CTSS, CX3CL1, DCTN4, DLG3, DYNLT5, EDNRA, EIF2B1, EP300, EPHB2, FGF5, GABBR2, GCNT1, GNA14, GNRHR, GORASP2, GRIN1, H2AC14, H3-3A, HCRTR1, HLA-G, IKBKB, ITGB2, KBTBD7, KCNA6, KITLG, KLRC2, LCK, MAP2K2, MAP3K1, MAP3K11, MAPK3, MAPKAP1, MAPKAPK3, MARK3, MDM2, MLST8, MRPL18, MTF1, MTOR, NCK1, NHLRC1, NPY4R, NRG3, NRTN, NUP88, OGT, OPN1LW, OR2T1, PALB2, PAPSS2, PIK3CB, PIK3R1, PLCB3, PMCH, POLR2E, PPM1A, PPP2R5A, PPP5C, PRKAA2, PRKAG3, PSMA3, PSMA4, PSMA6, PSMA7, PSMB1, PSMB10, PSMB11, PSMB3, PSMB5, PSMB6, PSMD2, PSME3, PTPN11, RPS27A, RSPO2, SGK3, SKA2, SLC32A1, SMC1A, SNAPC5, SPSB4, ST6GALNAC5, TGFB1, TNFSF10, TNRC6C, TREM2, UBA52, UBB, UBE2D1, UQCR11, YBX1

Column: pcbi.1004765.s016.xlsx-A_Reactome_gene_lists-Unnamed_153
Genes (96): ALDH18A1, ARHGEF11, C8B, CFTR, CPE, CPNE3, CTSV, CX3CR1, DCTN5, DLG4, DYNLT2B, EDNRB, EIF2B2, EPHB3, ERCC6L, FGF6, GAL, GCNT3, GNA15, GRIN2A, H2AB1, H2AC4, H2BC1, HCRTR2, HRAS, IKBKG, ITGB3, KCNA7, KIDINS220, KIT, KL, KLRD1, LCP2, MAP3K11, MAPK1, MAPKAP1, MARK3, MDM2, MMP9, MMUT, MRPL19, MTOR, MYD88, MYO6, NCAM1, NCKAP1, NPY5R, NRG4, NUP107, NUP93, OPN1MW, OR2T10, PADI1, PAQR3, PARG, PIK3R1, PIK3R2, PLCB4, PNOC, POLR2F, POMC, PPP2CA, PPP2R5B, PRKAB1, PRKACA, PSMA4, PSMA5, PSMA7, PSMA8, PSMB10, PSMB11, PSMB2, PSMB4, PSMB6, PSMB7, PSMD3, PSME4, PTEN, RASGRP1, RSAD2, RSPO3, SLC17A3, SLC33A1, SMC1A, SMC3, SNRPB, ST6GALNAC6, STUB1, TP53, TPR, TREML1, UBB, UBC, UBE2E1, UQCRB, ZCRB1

Column: pcbi.1004765.s016.xlsx-A_Reactome_gene_lists-Unnamed_154
Genes (99): ALDH1A1, ARHGEF12, C8G, CLCA1, CPN1, CPNE6, CUL1, CXCL1, DCTN6, DNM1, EIF2B3, ELOC, EPHB4, ESCO1, F2, FGF7, GALR1, GCNT4, GNAI1, GPR132, GRIN2B, H2AC6, H2AX, H2BC3, HEBP1, ICAM1, IGL, IL17RD, ITGB4, KCNAB1, KIT, KITLG, KLB, KLRK1, MAP2K1, MAPK1, MAPK3, MARK3, MDM2, MLST8, MOV10, MRPL2, NCALD, NCAM1, NCF1, NCKAP1L, NCOA1, NUP133, NUP98, OPN1LW, OPN1SW, OR2T11, PADI2, PAK1, PARP1, PDGFA, PIK3R2, PIK3R3, PIK3R4, PMCH, POLR2G, POMC, PPP2CB, PPP2R5C, PRKAB2, PSMA1, PSMA5, PSMA6, PSMA8, PSMB1, PSMB11, PSMB2, PSMB3, PSMB5, PSMB7, PSMB8, PSMD4, PSMF1, PTGIS, RARA, RASGRP3, RSPO4, SAMHD1, SLC34A1, SLC9B1, SMC3, SNRPD3, SPC24, ST8SIA1, TCTN1, TRADD, TREML2, TXN, UBA52, UBC, UBE2N, UNC5A, UQCRC1, ZMAT5

Column: pcbi.1004765.s016.xlsx-A_Reactome_gene_lists-Unnamed_155
Genes (93): ALDH1B1, ARHGEF16, C9, CLCA2, CPNE7, CS, CUL3, CXCL10, DET1, DNM2, EIF2B4, ELOB, EPHB6, ESCO2, F2R, FGF8, GALR2, GNAI2, GPR17, GRIN2C, H2AC7, H2AZ1, HRH1, IFI27, IL2, ITGB5, KCNAB2, KITLG, KL, KRAS, MAP2K2, MAPK10, MAPK3, MAPKAP1, MDM2, MLST8, MRPL20, MTOR, NCF2, NCKIPSD, NCOA2, NEFL, NUP153, NUP58, OPN1MW, OR2T12, OS9, PADI3, PAK2, PARP2, PDGFB, PIK3R4, PIK3R5, POLR2H, PPBP, PPM1A, PPP2R1A, PPP2R5D, PRKAG1, PRKCD, PSMA2, PSMA6, PSMA7, PSMB1, PSMB10, PSMB2, PSMB3, PSMB4, PSMB6, PSMB8, PSMB9, PSMD5, PTGS1, RARB, RBCK1, REL, RUVBL1, SEH1L, SLC34A2, SLC9B2, SNRPE, SPC24, SPC25, ST8SIA2, TCTN2, TRAF2, TREML4, UBA52, UBE2C, UBE2V2, UNC5B, UQCRC2, XPO1

Column: pcbi.1004765.s016.xlsx-A_Reactome_gene_lists-Unnamed_156
Genes (95): ALDH2, ARHGEF17, CALM1, CPT1A, CSF2RA, CXCL11, CYFIP1, DNM1, DNM3, EIF2B5, ERBB2, ESPL1, F2RL1, FGF9, GALR3, GCNT7, GNAI3, GPR4, GRIN2D, H2AC14, H2BC12L, H2BC5, HRH2, IFI30, IGLL5, IL2RA, ITGB6, KCNAB3, KL, KLB, KSR1, MAP3K11, MAPK3, MAPKAP1, MARK3, MLST8, MOV10, MRPL21, NCAM1, NCF4, NCOA2, NCOA3, NF1, NSF, NUP155, NUP42, OPN1SW, OR2T2, PADI4, PAK3, PAXIP1, PDGFA, PDGFRA, PIK3R6, POLR2I, PPM1A, PPP2CA, PPP2R1B, PPP2R5E, PPY, PRKAG2, PRKCE, PSMA3, PSMA7, PSMA8, PSMB10, PSMB11, PSMB3, PSMB4, PSMB5, PSMB7, PSMB9, PSMC1, PSMD6, RARG, RBX1, RELA, RXRA, RYK, SLC34A3, SLC9C1, SNRPF, SOCS1, SPC25, SPDL1, ST8SIA3, TCTN3, TPP2, TYROBP, UBA52, UBB, UBE2D1, UIMC1, UQCRFS1, VIM

Column: pcbi.1004765.s016.xlsx-A_Reactome_gene_lists-Unnamed_157
Genes (97): ABRAXAS1, ALDH3A1, ARHGEF18, CALR, CLCA4, CPT1B, CSF2RB, CXCL12, CYFIP2, DNM2, DOCK1, EIF2S1, ERBB3, F2RL2, FGFR1, GCG, GFPT1, GNAQ, GPR65, GSK3A, H2BC1, H2BC9, H3-3A, HRH3, IFI35, IL2RB, ITGB7, KCNB1, KLB, KRAS, KSR2, MAPK1, MAPK8, MARK3, MDM2, MKNK1, MOV10, MRPL22, MTOR, NCF1, NCK1, NCOA6, NDC80, NEFL, NFKB1, NRAS, NUP160, OPN3, OR2T27, PADI6, PAFAH1B1, PAQR3, PCNA, PDGFB, PDGFRB, PDPK1, PLA2G4A, POLR2J, PPP2CA, PPP2CB, PPP2R5A, PPP3CA, PRKAG3, PRKCH, PRLH, PSMA4, PSMA8, PSMB1, PSMB11, PSMB2, PSMB4, PSMB5, PSMB6, PSMB8, PSMC1, PSMC2, PSMD7, RBL1, RCHY1, RICTOR, SFRP1, SLC26A1, SLC35A1, SLC9C2, SNRPG, SOCS3, SPDL1, ST8SIA4, STAG1, TMEM216, TRAF7, UBB, UBC, UBE2E1, UQCRH, WEE1, XIAP

Column: pcbi.1004765.s016.xlsx-A_Reactome_gene_lists-Unnamed_158
Genes (99): ALDH3A2, ARHGEF2, CAMK2A, CEP43, CLCN1, CPT2, CSNK1D, CXCL13, CYLD, DNM3, DPYSL2, EIF2S2, ERBB4, F2RL3, FBXO5, GCGR, GFPT2, GNAS, GPR68, GSK3B, H2BC11, H2BC3, HAUS2, HRH4, IFI6, IL2RG, ITGB8, KCNB2, KRAS, KSR1, LAMTOR2, MAPK3, MAPK9, MATK, MDM2, MKNK1, MLST8, MRPL23, MTOR, NCAM1, NCF2, NCK2, NCOR1, NDE1, NF1, NFKB2, NRG1, NSD2, NUP188, OPN5, OR2T29, PAX3, PDGFA, PDGFRA, PDS5A, PEA15, PIAS1, PICK1, PLCG2, POLR2K, PPP2CB, PPP2R1A, PPP2R5B, PPP3CB, PRKCQ, PRLHR, PSMA5, PSMB1, PSMB10, PSMB2, PSMB3, PSMB5, PSMB6, PSMB7, PSMB9, PSMC2, PSMC3, PSMD8, PUM1, RBPJ, RNF111, RPS27A, SFRP2, SLC26A2, SLC35A2, SP100, SRI, SRRM1, ST8SIA5, STAG1, STAG2, TMEM67, TRIM11, UBC, UBE2C, ULBP1, UQCRQ, WAPL, YWHAB

Column: pcbi.1004765.s016.xlsx-A_Reactome_gene_lists-Unnamed_159
Genes (95): ALDH3B1, ARHGEF25, CAMK2B, CLCN2, CPTP, CST3, CXCL16, DAB2IP, DPYSL3, DTX3L, EIF2S3, EREG, FBXW11, FFAR1, FGFR1OP2, GGCX, GHRH, GNAT3, GPRC6A, H2BC12, HBEGF, HDAC1, HTR1A, IFIT1, IL3, JAM2, KCNC1, KSR1, KSR2, LAMTOR3, MAPKAP1, MARK3, MDM2, MLST8, MOV10, MRPL24, NCAM1, NCF4, NCKAP1, NCOR1, NCOR2, NDEL1, NOD1, NR4A1, NRG2, NUP205, OPRD1, OR2T3, PBRM1, PDGFB, PDGFRB, PDS5B, PEBP1, PIAS3, PLCB1, PLEK, POLR2L, PPP2R1A, PPP2R1B, PPP2R5C, PPP3R1, PROK1, PSMA6, PSMB10, PSMB11, PSMB3, PSMB4, PSMB6, PSMB7, PSMB8, PSMC1, PSMC3, PSMC4, PSMD9, RAB10, RHEB, RNF123, RPS6KB2, SLC35A3, SLC35B2, SMARCA4, SRSF1, ST8SIA6, STAG2, STAT1, TAOK1, TCIRG1, TNPO1, TRIM21, UBE2D1, ULBP3, UNC5A, XPO1, YWHAB, YWHAE
